Paper: PMC4831735
Source: Rummagene, which extracts columns of genes from supplementary tables. Genes are given as human symbols even where the study used another organism, and not in the table's order.

Column: pone.0153084.s001.docx-0-Gene
Caption: (**S1 Table**)  Case-control association results obtained by logistic regression analyses with no adjusted for age and gender.Association results for cases (1,326) vs polyp-free controls (1,266).(DOCX)  Click here for additional data file
Genes (23): GREM1, SHROOM2, TERT, BMP4, DIP2B, LAMC1, BMP2, CDH1, CDKN1A, PITX1, SLC5A9, TBX3, CCND2, SMAD7, LAMA5, MYC, EIF3H, NABP1, DUSP4, RHPN2, DUSP10, POU2AF1, POLD3
